Paper: PMC8555233
Gene lists read by software from the paper's tables and supplementary files (Rummagene). Names were converted to human gene symbols, whatever the organism studied; row order is not kept.

Column: 13075_2021_2630_MOESM2_ESM.docx-0-Epitope
Caption: of fixation. All FC antibodies and their respective suppliers are listed in Supplementary Table **2**  Additional file 2: Supplementary Table 2: Antibodies used for Flow Cytometry. Antibodies used in FC experiments to investigate frequencies Cluster 18 (panel 1) and Cluster 24 (panel 2) identified by MC
Genes (12): CD14 CD19 CD38 CD4 CD8A IL3RA IL7R KLRB1 KLRD1 NCAM1 PTPRC SELL

Column: 13075_2021_2630_MOESM1_ESM.docx-0-Antigen
Caption: All MC antibodies and their respective suppliers are summarized in Supplementary Table **1**  Additional file 1: Supplementary Table 1: Antibodies used for Mass Cytometry. * in-house conjugated at 100μg scale using a Maxpar© X8 antibody labeling kit (Fluidigm)
Genes (22): CCR6 CCR7 CD14 CD19 CD27 CD28 CD38 CD4 CD69 CLEC4C CXCR5 IL23R IL3RA IL7R KIT KLRB1 KLRD1 NCAM1 PDCD1 PECAM1 PTPRC SELL
